Paper: PMC11909199
Gene lists read by software from the paper's tables and supplementary files (Rummagene). Names were converted to human gene symbols, whatever the organism studied; row order is not kept.

Column: 41467_2025_57760_MOESM9_ESM.xlsx-eQTMs-Unnamed_1
Genes (18): LRFN5, ZSCAN12, SLC6A16, H3C4, SDCCAG8, SFMBT1, VARS2, VPS37B, ZNF165, ZKSCAN4, PSMG3, KCNG2, ZSCAN23, NAGA, PGBD1, GLB1L3, LETM2, TXNL4A

Column: 41467_2025_57760_MOESM9_ESM.xlsx-eQTMs-Unnamed_2
Genes (26): HLA-DQA2, PSMG3, SLC6A16, KCNG2, VPS52, TRIM27, HLA-C, ZSCAN12, SFMBT1, VARS2, GPSM3, TXNL4A, LETM2, SDCCAG8, VPS37B, ZNF165, GLB1L3, LRFN5, NAGA, RNF39, TRIM40, PGBD1, H2BC6, ZKSCAN4, ZSCAN23, H3C4

Column: 41467_2025_57760_MOESM13_ESM.xlsx-SCZ_brain-Unnamed_2
Genes (19): ZKSCAN8, HLA-E, PCDHA1, NOTCH4, ZFP57, MICB, MAD1L1, STIMATE-MUSTN1, HLA-F, IGSF9B, HLA-G, HLA-DMA, BAG5, HFE, TSBP1, C2orf69, LSM1, H2AC14, MICA
